Source: Rummagene, which extracts columns of genes from supplementary tables. Genes are given as human symbols even where the study used another organism, and not in the table's order.

Genes (11): BAD CCNE1 RBL2 CDK6 TCEAL1 FASLG CDKN1B RPS6KA3 CDK2 MCL1 STMN1
Column: oncotarget-07-46589.nxml--Symbols
Caption: of ART3 expression levels: one group of patients with ART3 expression at upper quartile (P**2**)  Dysregulated expression of genes in the PI3K-AKT signaling pathway and MAPK signaling pathwaylogFCp21CDK2CDK6CCNE1CDKN1BRBL2FASLGBADMCL1STMN1cPLA2RSK2ELK-1Saplac-myc

Paper: PMC5216820
